Paper: PMC11261126 (part 1 of 3)
Gene lists read by software from the paper's tables and supplementary files (Rummagene). Names were converted to human gene symbols, whatever the organism studied; row order is not kept.

Column: mmc1.xlsx-SM-CT-gene
Genes (2352): CD99 C6orf47 HMGN5 CPNE2 ZBTB1 G0S2 MANBA FGF11 RBMS1 ACTR6 PARP11 ARMC7 MAP2 SNX20 ZNF181 ERLIN2 SELENOF SLC4A11 COA5 APOBR ARHGEF3 CDH1 MMP19 AK9 ZNF140 PPP1R16A LCE2B ZNF138 TIPE2 CCNE2 FAM234B SNRPF NUDT7 PRDM5 PNPLA1 SEC24D OCRL SIAE BBOX1 KLRG2 NLRC5 ALG10B FUNDC2 RUSC2 LTF ZNF197 PADI2 LIG4 PCDHGB5 LPXN SBF2 EVC OTUD3 ACP2 ANK2 ZNF518A ZNF595 PRR3 PHLDA2 ZHX2 DEPP1 PTBP2 SLC25A27 IGFL3 SDHAF3 STX19 POMT2 HFE SELE PCOLCE2 GRIP1 GRK4 RNF180 KCTD11 TTF2 ZNF165 MED7 IKZF5 CHEK2 CCDC88C TRAF3IP3 LRRC61 SLC9D1 LACC1 ZNF304 CCDC85C CD86 C5orf24 VPS18 PRSS27 RARRES2 SH2B3 ARFIP1 CPLANE1 DOLPP1 DNASE1L3 POMK TMEM201 SYNE4 ZNF616 PAF1 ARHGEF17 IL27RA PPP1R1B ZNF844 WDR5 LYSMD3 SLC43A1 AFAP1L2 ZNF283 TAF2 DNMBP NDRG4 THADA RABEPK DPT TMEM87A FAM114A1 TM2D2 IL36RN MAP1S SPATA17 PLAAT4 GULP1 ATXN2 PUS3 TMED8 MCTP1 PLCB4 TBXAS1 EPS15L1 GATAD1 ATP13A4 LSP1 MAP3K9 CXCL13 MGP RHOB TMEM204 GIMAP5 LIPM CARD10 KRTCAP3 AMPD2 PCDHGA9 EMP1 USP30 CYP2E1 PLIN4 DIPK2B FNDC10 ZNF433 CCDC126 ITGB1 EEF1A2 PIBF1 AXL PRKD3 CEP78 KIZ FUT3 PLA2G15 NTRK2 SLC26A3 MTCL2 TIRAP SMIM14 MED1 WAS CYTH4 P4HA1 LCE2C FAIM SELPLG TRIM35 GORAB ZFYVE1 BRAF ST3GAL5 GAL3ST4 DHRS3 CDC42BPA SEMA6A ZNF44 HEATR6 SLC22A17 ZNF646 RASL11A SPTSSB GPR68 KCNS3 SLC35E3 SLC15A3 ZNRF3 DGCR6L DPH6 NEGR1 SF3B4 PLEKHG5 SV2B LYRM4 POLR1F ZNF528 H2BC14 CEP85 WDR48 WWTR1 MCU MUS81 NUDT15 SNX25 BORCS6 LXN SRFBP1 MSRB3 F2RL1 TANGO6 RCBTB2 ZNF749 IFIT3 MED27 SOWAHB PDGFC HSDL1 PRADC1 C1QTNF6 KNTC1 RPTOR PKIB FCGR3B GPRIN1 RRP9 GMFG ATP11C SERPINB12 IRF8 POLR3GL MCM9 GPSM1 TTC39A FAM185A RASA3 LAMTOR3 TMEM200A MATCAP2 METTL23 NEMP1 CDC14A HES2 DZANK1 CST6 PODN CRADD MXD3 N4BP2L1 RBM7 CAPRIN2 PRR7 CDH11 IMPACT POLG2 FUZ ROGDI P2RX7 UTP20 ANTXR2 ECT2 TULP4 AGL NUDT12 THUMPD2 AGTRAP MYOM3 ARHGAP22 MET CTLA4 ABHD14A KDM6A MTX3 CABLES2 RNF38 RAMAC NCDN RTN2 DHRS2 STC1 DNASE1 ELL3 USP46 RIPOR2 CALB2 COL1A2 ACTB KBTBD7 AP4E1 TTC7B RNF25 TNPO3 FZD3 ALOX15B AHNAK ABT1 VAV1 TTPAL SHLD3 NEO1 FBLN2 SSBP2 BOLA3 CASTOR2 GPR155 COIL SAC3D1 PRKCD PAXIP1 MAGEH1 EREG UVSSA DCPH1 CD40 IL11RA TST BUB1 UBAP1 ZNF439 DYNC2I1 CCL20 TMEM63C ZC2HC1B SMG1 ATG4A NSL1 RIPK3 SP110 COQ8B KIF16B IFT56 SACK1C IFT122 OSBPL6 NUCB1 FOCAD SCN1B TRHDE AQP3 TFAP2B CD1A CCDC80 LRBA GCNT2 TCEA2 C12orf43 TRANK1 NAPB TTBK2 IQGAP3 ZNF408 EPCAM EFHC1 SIRPB2 ADAT3 PGLYRP3 ZNF333 HBA1 ARAP3 SCARF1 ZNF414 SARM1 PAQR6 UNC93A SLC26A9 NCKAP5L SAP30 UTP25 SERPINB2 ACADSB GALNT2 IBA57 LENG8 COQ6 SERPINA9 ASTN2 BICRA TMEM35B LIPT1 ARSB ATP12A RAD54L2 DRC9 LIAT1 NDC80 POMGNT2 CCL13 WNT4 MRM3 BFAR LMLN PIGU MTHFD2L AP5S1 FMOD MTRES1 SOX21 EME2 TRIP13 USP11 ZCCHC9 FBXO10 FABP6 IKBIP OTUD1 XRRA1 INSIG2 TMEM255B GKAP1 FAM117A P2RX4 ZFAND2A TECPR1 METTL25B SERPINA1 TAF1D PEX10 DLG3 HAUS6 CD3E ASB7 TBC1D22B HELB ZNF682 SEMA3G FUT1 CLN5 SMC1A BICC1 RIGI ASPG ARHGEF19 PEX11G ZMAT5 CYP27C1 MYADM CAMSAP1 ECSIT PIGA NIT1 SKAP1 ISG20 MYBL2 TCF7L2 DYRK1B TNFRSF18 CPXM1 CDKN1C CFAP263 SLC25A19 ANXA9 SPCS2 SOSTDC1 RBM27 ATN1 FAM111B MGAT4A ALKBH4 CNTRL ARHGEF40 PTPDC1 ZNF426 FLVCR2 SCLY CCDC30 KIAA1958 MKI67 RASD1 CFAP20 SEC61A2 C2CD2L SNUPN OVOL2 RNF152 NBPF1 CDC37L1 MAGED2 SMYD3 ZBTB34 BNC2 ENDOV HSF4 ZNF827 AARS1 KIF21A ENKD1 IDH3A S1PR2 STOX2 APOBEC3B EAF1 MPZ ZNF212 DOCK8 ARMC6 SOBP LST1 IGSF3 PALB2 CD33 AMMECR1 RP9 PLEKHA5 SLC35A3 FBLN1 PDLIM3 SNRPB2 ZNF18 LRRC32 MAPK11 DENND2C ZFPM1 RPP40 CALML4 DNM1 FBXO30 POLH EBF4 CLSPN ZNF738 RAPGEF2 SUSD1 SCD TTC33 NRG1 ABHD15 TRIM59 HBA2 SEC31B EZH1 GMPPA SIRT3 GALNT18 IFI44L CALCRL FBXO36 CGREF1 ARVCF PLAUR PPP1R1A CALHM6 PSTPIP1 CYP4X1 SFRP2 TTC27 LUC7L3 LCE3D GSTCD P2RY2 ZDHHC23 IPO4 RGS1 ZNHIT2 FZD5 ZNF134 PARVG ARHGEF2 DIS3 ZFP30 POLR3B ELMO1 TPRN PGLYRP4 TYW3 UBR3 INO80C CARD14 ZNF41 RFC5 LRP8 AGAP4 SCAPER SKIC2 RRAD TRIP4 HGH1 CRABP2 FAM50A ZNF574 UBFD1 DCP1B SLC22A15 SASH3 TRIM8 USP1 ANKRD13C CDCA2 ESR1 TMUB1 BLOC1S4 BLOC1S3 LYSMD4 CACNA2D3 BMAL2 IMMP1L RHOU CYB5R5 CYP2S1 ADGRF4 POLR3D TMEM260 PTPRZ1 MRGBP CHRNB1 C2CD3 DTWD2 CMTR1 OAS2 SAYSD1 DNHD1 TTC21B FETUB SPRY2 MKS1 TRAM2 ATXN7L2 TTL TBC1D25 CCDC138 ZNF490 HORMAD1 TENT4B MT1F ITPRIPL2 AQP1 PAK6 CRYZ B3GNT8 CLK2 NEMP2 MEGF8 NUBPL PTK2 DNA2 PELI3 TIPIN WWC2 INO80 NUDT14 CYTH3 NUAK1 TMEM229B HEPHL1 CENPK ATAD2 H2BC15 LIN7B AURKA SFRP1 PFAS RASSF3 NKD2 ELF4 CCDC28B REC8 RNF6 MID1 EHD3 IFT172 CHN1 BRF2 PDK1 DYNLT2B OR2A7 GIMAP4 SOWAHC IPO11 FJX1 SKI CFH TCTN1 TESK2 SLC2A11 S100A7 TASOR TIFA C1orf216 E2F3 RAP1GAP2 PLA2G2A OXER1 MMS22L PDIA3 NCF4 PABIR3 SNRNP70 GBP5 FBN1 ATAT1 LRRC8D NOS1 CD6 DOLK SLC35D1 LCN2 ASMTL MID2 PRB3 MYO1F UQCRFS1 SPINK8 CORO2A RRS1 MUL1 JCHAIN ZNF780A ACCS MMP9 NPHP3 C15orf40 RTN1 BCL2L12 ZNF799 METRN IL2RG C1QTNF12 GINM1 CALML5 GLCCI1 PVR OTUD6B SCAI ALDH5A1 CRCT1 PTTG1 SLC39A2 ZBED11 NKIRAS1 RERG ADCY6 TIPE1 MACIR THEMIS2 TEAD2 RPP25L LRRC75B ZNF550 SPINDOC MAST2 MEF2B EPHB2 GPKOW CARF CNFN FLG PIGK TBC1D10C ADAMTS9 DLX3 FMO5 H2AC4 MBD4 NOD2 NAIP ZRANB1 NIFK ZNF155 SLC4A5 GPRASP2 INPP5B BIK FGF1 ZSCAN25 MANSC1 CDK19 RPP14 ITIH5 TWNK BRCA2 ANKRD16 LRIG2 TGDS ARHGAP24 ATP2A3 HENMT1 CNNM3 CBX2 HSPG2 KRT2 FBXO16 MYO9A DDX59 P2RY1 ZNF600 CREBBP NDUFAF4 KAT8 TIGD5 BEX3 FAM221A HSD17B1 CHST10 LGALS2 KRT78 IFTAP ZNF608 MAP2K5 IGSF6 CIRBP HSD17B2 PRUNE1 RAB23 COXFA4L3 RTL8B HDAC8 ZFYVE19 MELK LIMS2 NEDD1 ZNF580 FLRT3 KLHL2 SLC49A3 ZC3HAV1L MTERF3 CA11 LYZ BORA SLC9A1 DHX33 UNC13D APOM PPP2R2C SLC8A1 GPD1L RCCD1 STAT5A NFYB KRT8 XDH ZNF14 KDSR TIMM23 TBL1Y RGMA YDJC ACOT11 RNF8 PI4K2B LIPN RFC4 ARID5A GINS3 TMEM128 CD81 NEK11 SLC16A10 FLCN IQGAP2 F8A1 PTPRS PTPMT1 CLBA1 EPB41L4B ABHD11 TTC5 SAXO4 MSANTD4 HMGCS2 KDR POLR3F CADM1 RFX3 PIGM LTBP4 PANX1 LYN LMBR1 SHROOM3 AQP9 METTL14 NR2C2AP FBXL12 INPP5F AP1AR MS4A4A ALG1 PI16 SLC47A1 SASS6 SBSN TCAIM DEPTOR CES4A CCDC32 CRYBG2 PUS10 MASTL GMNN KDM7A STMN1 DOCK2 RNGTT FCGR3A YAF2 PITPNM3 IGFBP5 RNF113A PARS2 RTKN MT1G CIART SNRNP25 HS2ST1 ADHFE1 EFCAB7 PAPLN CLP1 TOPORS CIB2 CGAS VMAC ZNF652 TFDP2 CFAP36 GNB5 ZCCHC24 NTAQ1 MRC2 RNASE1 ATP2C2 JAK2 SH2D4A PHF14 GDPD1 ZNF324B ZNF672 TNFSF13 LAG3 TPMT FTSJ1 KCNJ2 DCAF13 TMPRSS11D TREX2 CDHR1 FGD5 DDX10 ZNF776 PWWP2B BEX2 UIMC1 CES3 IMMP2L VSIG10L TGM3 DNAJC14 PSMD12 FABP4 ZNF345 SANBR SPRED2 ANKRD49 RIOX2 RBM18 MTRR NAA16 ADGRB1 NT5DC3 C4orf46 ALKBH2 NINL GFPT1 LYSMD2 ATL1 XG SYNCRIP CEP95 PABIR1 GFOD1 GPATCH3 SPINT2 PMM2 MX2 KRT75 SPDL1 SLC16A11 KRT1 GINS1 KCNAB2 BARX2 FMNL2 ZNF526 DSC1 CD96 DDX60 LYAR ARHGAP21 CCDC107 ZNF236 CFD TNFRSF12A CSNK1G1 GALE TAF4 UPP1 APOL6 C11orf52 HIRIP3 MEA1 ABI3 LYSET RUNDC1 TMEM116 KATNAL1 KIF20A ARL5B CCNA2 RNF39 ALAS1 GFER SMG9 TMEM101 JAZF1 LCP2 RILPL2 PRIM2 RTN4IP1 LCORL CMYA5 ATG4C ZFPL1 MTFMT DMBX1 IFT70A NOC3L L3MBTL2 FAM3D IL7R ASB1 ADAT1 UROS CHST15 LIPT2 EMILIN1 TJP3 CCNB2 SNX24 ZNF182 ZNF136 ZBTB47 SLAMF8 DLG2 DRAM1 RNF43 GABPB1 CCNT2 AR SHLD1 ANKEF1 EIF4EBP1 LATS2 YEATS2 TNFRSF25 ICA1 TSPYL2 LILRB2 ORC6 RTL6 METTL6 EYA3 CD164L2 NAP1L5 PTAFR SAMTOR ZNF341 MINDY3 ZNF180 FAM117B ZNF668 NEURL4 AP3M2 OLFM4 ZNF514 PIGH ACVR1 HLA-DOA KLF16 BIN1 CDCA4 PDCD7 USF3 PTPRB NUDT4 STYXL1 CDKN2C ADGRA2 ZFHX3 KLHL25 C1orf53 FAAP20 HSPBAP1 KANK2 SRGAP3 C3orf62 CLDN5 C7orf25 MAP3K3 XRCC3 SPIRE2 CCDC17 TADA1 OSBPL10 PPDPF FCGRT FSD1L SLC27A5 PLD1 SRGAP1 PMS2 SAMSN1 CEP152 TNF CCSER1 ZCCHC3 TAOK1 SLC37A3 TMLHE ZNF331 SLC9A8 BLVRA FIGNL1 THBS3 NAGPA TP53I13 CCT4 KRTDAP SEMA4G CCNF CADM4 TASP1 TMEM63B IFI27 TMEM38B TCN2 NKAPD1 HEYL MICA ANKRD37 CDKL2 PPOX PIAS2 ZNF563 TIMP2 ADGRE2 P2RY11 TTC28 SNCG LACTB2 FBXL20 CCDC146 STK36 CYSRT1 A4GALT GPSM3 UPRT LPL SAMD9L METTL21A TIGD2 CX3CL1 REV1 CAVIN1 LPAR3 FYN CACNB1 ZNF407 DDX20 ZMYND15 CCDC22 SNAPC1 IL4I1 ZCCHC10 ZNF558 MXRA8 RAPGEF4 SNRPE BLTP3A EGFL6 EVI2B RBP4 GABPA TNFRSF19 DDX50 RBSN C1orf50 TGIF2 MBNL3 SAA2 AFAP1L1 ZNF432 MARCHF1 CHEK1 ZNF256 OBI1 PPM1L VAMP7 TXNRD3 CDK18 UAP1 HCN3 SLC18B1 ELOVL7 ANKRD44 LY6G6C RAD9A AUH DEFB4A GSTM1 GSDMB MTMR9 TRIM29 SPMAP2 HPS3 FBXO48 SERPINF1 EDARADD RPGRIP1L BEAN1 SLC16A6 SETD4 PARP9 ERGIC2 BCL10 FHIP1A SETD1A TONSL MTNAP1 FUT2 TMTC4 LRP12 MALL DACT2 METTL25 NECAB3 ZC3H7A AAK1 ABTB3 DNAH1 BBS5 FHDC1 TPCN2 ZFP36 HHAT WDR54 DHX57 EFNA5 PPBP SLC9A2 SPAG5 ILK TRIM68 TEC NIF3L1 LAT2 ENO2 ESPN SLC12A4 MATK ASF1B PRDM10 STX11 GLIPR1 CABLES1 NIPA1 BRME1 HPSE ERMARD ANLN TRMT10C ZNF174 ZNF33B CREB5 MASP1 CLEC4A CYB5D2 ASAP2 POU2F1 ECSCR FERMT1 RBAK CAV1 MAGEF1 IQCE NLGN2 KRABD4 TTLL4 SHFL SCAF8 DGKH SNAPIN PNPLA2 SDK1 ITGB7 DEPDC5 CIDEB TIGD6 TRPM7 RNASE6 TSLIG3B XKR6 RB1CC1 ZNF75A TRIM55 SLC30A4 ZSCAN31 TLE4 EPOP STK17A STK26 B4GAT1 ZNF736 GNPDA2 NPHP4 PSG4 SCMH1 PHLDB1 PTPRM IFT88 CARD16 RBBP9 P3H4 CHAMP1 PLEKHF1 METTL1 SWSAP1 LCE1C PRLR SLC29A2 SYNJ1 MAPRE2 C4orf33 UNC119 GPR153 NRM MAB21L3 ABRAXAS2 PAMR1 ZMYM4 ANGEL2 WFS1 PMS1 CDPF1 GPANK1 ZNF585A SPRR2D FOXE1 PRPF40B ZNF10 FSTL1 ABRAXAS1 COMMD8 PTMA BRD3OS KPTN LRCH1 ZNF614 KDF1 RPUSD2 NAT14 CENPF SUSD2 ELMOD1 UQCRQ KCNC3 PTPN9 CCDC93 LIN54 TENM2 TP53INP1 ADAM28 RNF207 CENPW SEMA6C HACE1 TNXB SREK1IP1 RNF122 GSN TOGARAM1 LYPD5 SELENBP1 SDR9C7 DLGAP5 LCE3E LGI2 FCHSD2 APC WNT5A HDHD3 MIER2 CIAPIN1 TSTD2 PPCDC RAET1E TTC13 CHDH CECR2 CLEC10A PLA2G4C GTPBP3 ZFYVE16 SIRT1 GPR137 SFXN2 MICALL2 AGR2 SH3PXD2B EEF1AKMT4 MON1A UBE2T ELAPOR1 FUCA2 ERCC2 SERPINB7 ZBTB45 ACOT13 TNNC2 CWF19L2 ACTR8 RNF222 RASGRP2 SLC5A1 AARSD1 ACVRL1 PLXNA2 ARID3B TDRD7 HLTF SEPSECS CCNL2 ZNF250 CHRAC1 LAMC1 ZBTB37 APOL1 HSD17B12 CTSV PIP5K1A COXFA4L2 EIF2S2 ARGLU1 TRPV1 DSTYK PDSS1 ADAM20 TMEM39B WNT10A DNAAF9 PM20D1 RASSF5 NCF2 LRRC15 UBASH3B POU3F1 MTMR14 SMIM15 SNRPA1 RELL2 SEPTIN1 CLTB GLMP NGEF MGAT2 CDRT4 DAPL1 FLG2 ZNF718 MMP15 FGF22 SEMA4F PARP12 EVPLL KRT77 MSL3 HNMT LYSMD1 PLA2G4A INTS9 PLA2G2F ABCA1 HELZ BTN2A2 ADIRF KNOP1 SIAH1 TTLL3 LCE2A YPEL2 DLX5 IGSF21 PEX2 JAML SYTL2 SPRR4 TMEM139 LRP1 CFAP107 PRSS3 SEMA3D IHO1 ARHGEF37 CEP57L1 GRAMD1C NFE2L3 MED20 STYX PCOLCE PDIK1L PADI4 SLC6A14 RHOBTB1 IL21R CNOT6 CTPS2 ERCC6L2 ZNF263 ZNF629 TMEM177 SLCO4C1 GYPC YJU2B MLH1 RUNX3 IGFBP4 KAZN ZNF524 CA13 RPGR ZNF724 DCN ZSCAN32 ARMC10 PLEKHA2 GINS2 GBP6 RBM45 IL18R1 PLK1 JOSD1 PHF7 WDR91 TOP3A UGT1A6 RASGEF1B NGRN UNC13B DUS4L EXOC8 ALDH1A3 HSF2 PWP2 MAD2L2 KIAA1328 SNX16 BRPF1 NUP210 WNT11 LZTS1 CCNO PBK DUS2 SPRR5 USP48 RAB8B TICAM1 HERC6 SLC35A5 ICE1 C3orf80 NATD1 EPB41L5 SPC24 GEMIN6 TMTC2 SUV39H2 CNBP CTNNAL1 ADAM19 RSF1 MSMB CASD1 EED IFIH1 ZBTB9 MTHFSD PXDN DDX11 ZNRF2 SLIT2 ZBTB18 ZFAT MACROH2A2 AMMECR1L ZNF516 ABHD4 IRF2BPL IL20RB ZFP3 USP13 ZNF503 B2M WDR44 GALNT4 LIAS FNDC3A H3C11 MMACHC DGKD ARAP1 TGM1 S100PBP STRIP1 SPINK5 DIS3L PRIMPOL XAF1 SRSF5 ARHGAP30 FKTN CDNF SYNJ2 MYO18A ELAC1 ADCY3 C20orf96 TMEM45B C3orf52 STEAP2 REXO4 PAN2 NLRP10 UBE2V2 MTIF2 ZBTB33 INTS13 ITGBL1 SLC7A2 TIGD1 CLIC3 TFAP4 NEBL FUNDC1 EEF1E1 RASSF2 HSPA14 FANCL CHCHD5 WDR83 CDKN2B ATRIP MARCHF8 SYPL2 TBC1D32 GCHFR FEM1C NRSN2 YEATS4 AKAP5 TOR1B CNOT11 GGT7 IKZF3 UBN2 PDCL3 LCE5A ALDOC SLC27A3 RIOX1 GMEB1 ZNF765 HAL EDN1 CCDC167 ALOXE3 TNS1 PARP2 PRKD1 KCTD18 PMEL ZNF354C USPL1 C11orf96 XRCC4 PDCD2L HAUS3 ABCC10 TMEM183A CORO7 ACER2 ZBTB41 RGL1 FRRS1 IL1RAP EXOSC9 LZTFL1 RNF166 MARCO TYW2 KLC2 ZNF223 LURAP1 TFPI L3MBTL4 NAGLU WDHD1 ZFYVE26 ARHGAP9 RMI2 RTL8C RRP12 MEAK7 DDO MDFIC MCRIP2 PSME3IP1 FANCF KTI12 ABL2 GIGYF1 SPOCK2 GEN1 PLIN1 ERO1B ORC1 YAE1 DNAAF4 PPP4R3B EDA CD200R1 CLCA4 WDR89 ITPR1 NSMCE1 CRYAB ZBTB5 H2AC15 DHODH PACC1 RAD54B PRMT2IP RAD52 DCAF17 IL36R CILK1 DDX28 EXO5 LBHD1 ARHGAP11A ZNF707 ARHGEF15 ATP6V1G1 PHF12 LCK APOO AKR1B10 PKIA CIT SLA SMG8 APPBP2 ZNF286A SH3TC1 COL6A1 ARHGAP26 MORN4 MDP1 CEP170 COX10 DNAAF10 FCF1 ZNF570 KMT5C UBE2Q2 TRIM32 C6orf136 CCL28 FBXO33 CHP2 NREP ZCCHC8 DOCK10 STEAP4 PIGZ C1orf162 GSTO2 ST3GAL2 FLI1 CACFD1 SNTB1 IGSF9B SLX4 GPR157 ARV1 ADORA2B EEF1AKMT3 ZNF16 ZNF211 SAMD5 XYLT1 GTF2H3 NOL11 RECQL4 SPATA18 CRACDL ZNF385D SLFN11 TBL1X FCHO1 TMEM117 RNF215 RPAP3 SMYD5 ACTR3B MOCS3 CCNE1 MIER3 MAP1B SAT1 CAP2 TMEM39A MRI1 EYA2 CEP135 TPM2 GPR75 NPFF CCL27 SOCS7 TCEAL9 IFT54 SCARA3 CNOT4 CAMKK1 RCAN3 GMEB2 PDE2A MX1 ADCY9 SKA3 WDR4 TMEM132A FAM76B HYKK NRP2 TWIST2 ATRNL1 ATP10B TMT1B LMTK3 ING3 ATXN7 RAVER2 PLEK ZSCAN16 FITM2 SPP1 CCDC28A FAM20A LPCAT1 SKAP2 MID1IP1 PRKACB SLC25A30 SNX10 ERI1 FZD1 TAGLN3 CALD1 FERMT2 LRRC45 NMNAT1 MAP4 RBKS POFUT4 LACTB ST3GAL4 VIPR1 SAMD10 ZC3H7B ZNF564 B3GALT4 SUPV3L1 TMPRSS4 MPHOSPH9 ORAI3 TDP1 ZBTB2 LAT HAX1 RANGRF SHQ1 DCBLD2 PLB1 ECRG4 PLA2G3 SMCR8 SCNN1D TUBGCP4 MINPP1 HLA-DQA2 DENND4A NCAPG SERPINE1 PLAT MIOS WDR19 TROAP DDAH2 PRKAB2 GZMA APBB1 PIK3CD RORC SLC25A15 PDF FAM111A KLHL29 SLC46A2 LNX1 RHOJ NSUN6 SMUG1 GLS2 MYO1G USP45 KPRP PLPP3 MSH3 GAB2 RMI1 TRIM23 EID2 CDK17 MAP4K2 DENND5A NUDT16L1 LIN37 CENPM MYL12A MMAA LMO7 PIGW ATF3 SLC28A3 CENPE ARID3A ZNF782 BRD10 OSBPL5 MTERF2 NEU2 ERBIN TBC1D12 MAGI3 TSEN2 LHFPL6 ZNF551 RASAL3 ERMAP SLC35E4 CSTA POLK BNC1 TRAK2 CEP72 LRP3 AMIGO1 CLMB RHBDD1 PRICKLE1 ALOX5AP IGFBP6 PSMG4 ZNF443 ZNF274 LY6D KIT SLC25A4 ALDH1L1 GNB1L SEC14L3 TMEM175 PTPRQ NCAPG2 HACD4 ADIPOQ DPH7 FAM151B NFATC2IP CLPSL2 CYFIP2 KRAS CASP10 P2RY4 BDKRB2 TMC5 GLDN SLAMF1 SEC22A HLA-DOB ANGEL1 BRMS1L SERPINA12 ZNF793 PARPBP HAAO RNF208 CYTIP INTS5 PIK3AP1 PRKCZ TRIT1 SPATC1L MTRF1L HS3ST3B1 PTPN22 SPNS2 H2BC11 SPACA9 LAMA4 CCDC51 SLF2 DCLRE1A VLDLR COL4A1 CRTC2 TACC3 ZNF808 EHD2 CCDC18 RFTN1 SLC52A3 TP53I3 VCAM1 PTDSS2 GZF1 FBXL6 CD34 BIN2 SLC35A1 BCL2L11 VWA5A NFKBIE SERPINA3 AKR1C2 PRKN EXD3 SLC26A11 ZNF75D DSG2 GNG5 TTC22 S100P POF1B CELSR2 PAICS LIN52 PDP2 CACNB4 STAMBPL1 MAP2K4 GPR161 PIK3C3 TEX30 PLEKHA7 SPRR2B TMEM60 S100A4 NOS3 TC2N FLVCR1 TNK1 SORL1 APOD CLCN6 IL2RB GDA ASPRV1 TRIAP1 SLC16A7 VAMP4 SEC14L4 LRTOMT ADGRL1 TTI2 GEMIN5 KLHL15 UBE2L3 ZNF8 ARHGAP39 PSTPIP2 PDE4D OSBP2 SLC25A40 TUB SELP GIMAP8 C8orf58 RABGAP1L DBF4 FCGR2A POLD3 MSTO1 AGK PLXNB3 LYPD3 ZSCAN18 ITGAX ST3GAL6 ELN TIMP3 CYP20A1 S100A6 PPP4R1 WNT7B PHF3 RITA1 SPRR2G EEF2 FANCE CENPS SPARC TNNT2 EFNB3 FBXO2 ARHGAP4 CCDC191 YRDC C17orf58 TAMM41 ZNF658 CSNK2A3 STX1B SNTA1 TMEM51 SLC16A13 CFAP44 SLC29A3 TNIP3 SPRY4 SLC36A4 GTF2E1 CIP2A CCNT1 HLX CLDN7 SRBD1 GIMAP1 B3GNT5 OPA3 KLK10 SRSF9 CETN3 POU5F2 GLIPR2 HDDC3 MTF2 ITGA4 GPSM2 PISD SERGEF SULT4A1 RNASEL TIPE3 UMAD1 RMDN2 FBLN7 CCL22 FAM149B1 FOXN2 CHRNE NASP CRY2 KRABD5 ANKRD40 SYNE3 WDR47 RAB32 RBBP8NL SLC2A12 RENBP PROCR ARL4D RIMOC1 RIC3 ARL17A RFXAP PCYOX1L VAV2 PTPRJ UBC KIF18B DBR1 TPRG1 AGPAT4 AGTPBP1 TMEM107 ZNF513 WDR59 PIP4K2B TRIQK RAPH1 EXOSC5 ZNF222 DCLRE1C SLC35C1 ACE SRRM1 IQSEC2 MNDA ZNF26 RIMS3 TNFAIP3 TGS1 FOXM1 RADX CARNMT1 CTXN1 ZBTB24 IL18BP SACK1D CCR1 WDR27 COL3A1 ABHD3 QTMAN ZNF467 RIPK2 TREM1 AHRR DOK4 DUSP2 KLK5 MCUB YWHAE GPRIN3 KIAA0753 KIF23 GLI4 NAV2 IKZF2 MPI TCEA1 ZNF324 VILL TOPBP1 DPY19L1 SENP1 GPRIN2 C19orf47 ZNF594 HOMEZ SNX18 COL6A2 MTARC2 GID4 IER5L GSTM3 FAM50B PPP1R8 CDSN CDKN2D TRMO CPLANE2 SPRR2A FAM133B SNX8 ZBTB6 CD276 FOXN1 BRIP1 PSMD14 KIF11 FBP2 EXPH5 RRP1B PCCA MAN2B2 G2E3 RAP1GAP SPEG TCF7 ARHGAP40 HSPB6 ARHGEF10 PPT1 TAGAP TNS2 BRCA1 SERTAD3 WNT7A KLHL20 ANK3 CYB5R3 FOSB WDR55 RNASE7 DHRS7 ATF1 SPHK1 DENND1B CD52 PIP4K2A DENND1A NRG2 REST SDC1 PHLPP2 JMJD6 PAPOLG KCNK5 GYG1 ZNF639 PIGV ZNF777 NPIPB15 AURKB ZNF101 SETD9 ZNF641 CHRNA9 RHOF CNTFR CEP97 TXNDC16 CLEC3B ATP6V0A4 CPS1 ETV7 ZNF606 PGAP1 KLHDC7B HMGCL FN3KRP ZNF587B A2ML1 GLCE PNISR RAB29 TMCO4 SLC22A3 LRRC27 WDR53 THEM5 RLF

Column: mmc2.xlsx-A-Unnamed_0; mmc2.xlsx-A-ID
Genes (599): CRIP1 DDAH2 AP2B1 KLF6 PSAP SYNE3 PSMB10 TBCB TBC1D2B DIO2 FN1 PRCP FCGR2B SPI1 TGFBR2 AKR1C2 SERPINB1 DENND4B MYO5A ZEB2 PMP22 PXN CRTAP SLC25A28 UCP2 CD34 ZNFX1 EMILIN2 CHSY1 ABI3BP STK17B ADCY7 ID2 COL1A1 TXNDC5 COL6A3 HDAC7 PHLDB1 FCER1A NFKB2 DENND2B EMP1 ODC1 CPE ZYX SIK3 CFB ANTXR1 OLFML2B SLC39A13 IRF9 ANK2 ISLR RUNX1 COL5A2 PEA15 OLFM1 NRP1 CMTM3 GBP2 EFEMP1 TXNIP ITGA5 COL15A1 MFGE8 CD53 CSF1R SLCO3A1 PRMT2 JDP2 PLEKHO2 TMEM230 DPYD DCN CRISPLD2 PALM2AKAP2 TNS3 FPR3 IL10RA PPP1R18 VWF CCL14 RABGAP1L APOL6 GAS6 SLC43A3 SNED1 TGFB1 GDI1 ZBTB47 MT2A CD163 CYBA SLC75A1 EHD2 COLGALT1 NBL1 NFKB1 TCIRG1 PIK3IP1 RABAC1 GLS MXRA7 VSIR SLC39A1 PLTP SOD3 ENG TMEM176A S100A6 FTH1 PCDHGC3 SERPING1 NDFIP1 FBN1 IQGAP1 PLPP3 SFRP2 C1QTNF1 HLA-A CTSG CD47 TRIM8 CDC42EP5 MS4A7 MT1E ANKRD10 COLEC12 CD248 A4GALT SOCS3 DENND5A SKI KLF9 FERMT2 MLLT6 SLC29A1 AKAP13 ZFP36 LAMA2 RNF216 ANXA1 ABCA8 CNPY3 RARA PREX1 SPARC TIMP1 STING1 LTBP4 ARL2BP ETS1 CALHM2 SYNPO SHFL TPSB2 PRELP HLA-F SDCBP MAN1A1 WDR6 SAT1 STAT5A HMGN4 SELENOP FGD5 ARPC1B COL4A1 CD99 PHF19 FOXN3 CCL19 CYP26B1 TNC CD4 MMP14 DIAPH1 PLXND1 C1QC LGALS1 ANXA6 LMCD1 LSP1 EID1 ADAM9 ADAMTS2 TMEM109 PARP14 CTSZ JCHAIN PBXIP1 TSC22D3 CLU FSTL1 DPYSL2 SAMHD1 FOS NNMT VCAN CYBB PHYKPL CCDC88A ECE1 ARRB2 EMILIN1 CYB5R3 B2M CCL2 UNC93B1 RAMP3 RHOB VASH1 CCL18 TAP2 HLA-DPB1 LAPTM5 SCPEP1 MAF SULF2 PACS1 COL6A2 CCDC71L QKI CAVIN1 ACOT9 EMP3 COL1A2 CLEC2D PTGDS DNM1 ARAP1 RASSF4 LYVE1 S100A13 CD93 TAPBP VASP IL6ST BIN1 PDGFRA TRIM22 FBLN1 HCFC1R1 RNF145 CTSS CD63 CTHRC1 MBNL1 LHFPL6 IFITM3 CSGALNACT1 MS4A6A HEXA NTRK2 HLA-DRA CXCL12 RAPGEF1 IFNAR2 KLHL5 PDLIM7 TSPAN4 PROS1 ADIRF TPST1 MVP CXCL14 BNIP2 CTSC RALGDS ARHGAP17 LAMB2 SEPTIN8 IGFBP6 CYBRD1 HLA-DMB COL18A1 DPT BGN LTBP1 PODN SPRYD3 CARD8 VAMP5 FABP4 CCN2 OAZ2 CCL21 SRGN IFI30 MOB3A TYROBP NABP1 APP SBNO2 CAVIN3 LIMS2 IDS ZBTB20 PDGFRB TRIB2 RAC2 GNAQ BCL7C ADCY3 CST3 TIMP3 RNF130 FXYD5 CLEC3B IFITM2 APOD ARGLU1 TAGLN SPARCL1 AHNAK VIM UTRN CD74 HTRA1 PI16 TCF4 NCOR2 ARHGEF10 FGFR1 HNRNPUL1 EHBP1L1 C11orf96 TAGLN2 TMSB4X CSF1 STOM NDST2 IKZF1 GYPC NLGN2 SMCHD1 LMNA KDM2B CTDSP1 RARRES2 CYP7B1 LTBP3 CD81 RFX5 RNASE1 NAGA GSN SLCO2B1 ANGPTL2 MXRA8 IGFBP7 TACC1 ZFP36L1 NECAP2 THY1 TPM2 LPCAT1 NUCB1 BACE2 COL5A1 EVL DLC1 ACTB S100A10 BCAM MYO15B HLA-E LASP1 GRAMD1A HSPG2 C3 AQP1 MMP2 BCL3 IL32 F13A1 IFITM1 DAB2 PECAM1 PRRX1 FLNA APOL3 CAV1 COL3A1 PSMB8 AXL CBLB C1R LAMA4 FGL2 IKBKB THBS2 AIDA AEBP1 TMEM176B SPECC1 TPP1 PNRC1 IGFBP5 OSMR BRI3 MED13L SLFN5 CD68 RBPJ CDH5 FKBP10 LBH CFH SH3BGRL SNX2 IGFBP4 PPP1R12C IRF1 FOLR2 LGMN SLIT3 PTPRC HABP4 ARHGEF1 RNF213 TPPP3 FCGRT VPS13C CCN5 PLA2G2A TRIP10 AKT3 FAR1 KMT2E PSMB9 PLEKHG5 VGLL3 TP53I11 AIP FXYD6 STAB1 PCOLCE GNAI2 CPQ MFAP4 CBX6 MSN FLOT1 CALU TNS2 TNFAIP2 MRTFA ELN FMOD CIITA FBLN5 TRIM47 MPEG1 CDC25B PLSCR1 CCDC80 RGS19 PDGFRL MYADM CLEC2B STAT5B CD14 HLA-DMA LYZ HNRNPLL MRC2 ID3 S100A4 CPVL A2M RNF146 ZCCHC24 COTL1 PRSS23 ADGRA2 LCP1 IFI16 MAP1B OPTN CTSK MYO1B SERPINB6 CYBC1 ABL1 PLEKHO1 TRIM65 IL33 LTF PPP1R9B HLA-DPA1 C1QA CSF2RB TWIST2 TGFBI RGMA COL6A1 CIMAP1B TIMP2 WIPF1 RAB13 BMP2K ANPEP AKNA FNBP1 PAM LUM SVEP1 PLAAT4 AIF1 PTK2 OLFML3 GGT5 ACKR1 LAP3 VWA5A PLVAP CFD SELENOM BACC1 SYNPO2 RCN3 C1S LAMC1 LRP1 CALD1 FCER1G ARHGDIB G0S2 IL1R1 GPCPD1 FKBP9 ICAM1 MYL9 TNXB FHL3 SERPINF1 LPAR1 DEPP1 STX7 ROBO1 CCDC69 RRAS CTDSP2 LIMS1 TRAF3 CERCAM CAP1 C1QB ITGB1 SIGIRR IFI6 CAPN2 CORO1A NSMF KCTD12 ELK3 CAPG GASK1B FTL ARHGAP18 FGF7 CPA3 TAP1 TSPAN7 ECM1 SLC39A14 PTPRS STK4 FBLN2 MCL1 ASAH1 EPAS1 CELF2 ITGB1BP1 TNS1 ITGB2 GAS1 ADGRE5 LILRB5 CLIC4 ZNF358 PLAC9 PLBD2 BST2 GNA13 SORBS3 VOPP1 UGDH MGP NFKBIA TLN1 EIF4G3 ACTA2 NHERF2 STAT6 COL12A1 CSGALNACT2 PLEC

Column: mmc2.xlsx-A-Symbol
Genes (595): AP2B1 QKI SEPTIN8 APOL3 AIF1 TMEM176A STAT6 B2M SLCO3A1 MCL1 CALU LYZ ICAM1 ZEB2 TNS2 SLC39A14 TYROBP RNF213 GDI1 PLVAP SLC39A1 CD14 ARHGDIB JDP2 IGFBP6 SHFL KLF9 CST3 PCOLCE VASH1 STK17B FNBP1 CFH S100A10 HLA-DPA1 CTHRC1 CD93 IFNAR2 PLSCR1 FN1 NNMT CLU OLFML3 SERPINF1 SLC39A13 KLHL5 SERPINB6 SOD3 MRC2 FMOD PLTP CD81 PCDHGC3 LTBP1 SPRYD3 PDGFRA FPR3 TRIM22 CAVIN3 HCFC1R1 UCP2 ITGB1 VOPP1 CAVIN1 LIMS1 RNF130 NSMF FCGR2B FLNA LPAR1 C1S IGFBP7 HLA-A COLGALT1 CD68 PDLIM7 C1QTNF1 CTDSP1 TIMP3 COLEC12 MVP ELN ABL1 NFKB1 EFEMP1 MYADM COL1A1 CD163 ADGRE5 LAPTM5 CYB5R3 F13A1 SERPINB1 VGLL3 TAGLN CRIP1 TNS3 IGFBP5 IRF1 TRAF3 ODC1 RHOB HNRNPUL1 PODN MSN PDGFRL CCL19 MYO1B FBLN2 CSGALNACT2 MPEG1 COL5A1 ANPEP IFITM2 CD74 CBLB AKAP13 FTL COL3A1 CCN2 TP53I11 COL1A2 LUM PPP1R12C IFITM3 LAP3 NHERF2 ARHGAP18 COL6A3 CAPG SFRP2 S100A6 CXCL14 VSIR STK4 LYVE1 NBL1 CPVL CLEC3B TCIRG1 TAP2 ANTXR1 SERPING1 TPSB2 ANXA1 IFI6 SELENOP FCER1A DIAPH1 C1QA UTRN CPQ CXCL12 APOD PECAM1 LAMA4 RAPGEF1 HNRNPLL PNRC1 LGMN HABP4 SNX2 TXNIP TMSB4X LHFPL6 DCN CD53 TPPP3 CNPY3 MLLT6 VIM KDM2B PRSS23 LAMA2 BST2 SRGN TSC22D3 HLA-DMA CLEC2D UGDH PREX1 TRIM8 AKNA RARRES2 IKZF1 HLA-DRA MS4A6A VWF CCL2 EMP3 TSPAN7 ABI3BP DPYD BMP2K AIP LPCAT1 TPM2 EIF4G3 ELK3 PSMB10 CD99 BIN1 STAB1 GLS CCL18 ARAP1 MXRA8 JCHAIN ADAMTS2 ID2 GAS6 DENND4B HLA-DMB CALD1 PMP22 MYO15B CSF1 SLC43A3 NDFIP1 ADIRF IQGAP1 SULF2 ID3 PLPP3 ACTB ARRB2 RUNX1 FBN1 SLC29A1 PLA2G2A CYP26B1 ISLR TPST1 SLCO2B1 TNC BGN PLAC9 HMGN4 CTSK RABGAP1L BCL7C COL6A1 MRTFA IFITM1 TRIM47 FKBP10 BCAM ARL2BP MOB3A S100A13 PLXND1 RAMP3 ACOT9 PPP1R18 CIMAP1B CSGALNACT1 PLEKHO1 RALGDS ASAH1 CRISPLD2 BNIP2 C11orf96 SKI MT2A ENG S100A4 RNF216 TPP1 EVL CTDSP2 IL10RA LRP1 ITGA5 PTPRS SYNPO2 CERCAM TWIST2 SVEP1 STOM DENND5A CAPN2 HLA-DPB1 ARGLU1 CD4 EHBP1L1 KLF6 PTGDS PLEKHO2 CCDC69 ROBO1 CYBB SELENOM NUCB1 TSPAN4 SPI1 TMEM230 MFGE8 C1R SAT1 TMEM109 SIGIRR FGD5 ZBTB47 PRCP NECAP2 RNASE1 NLGN2 MFAP4 ZFP36L1 PBXIP1 SCPEP1 GAS1 LTBP3 MED13L DDAH2 ADCY3 CTSG HDAC7 VWA5A ADGRA2 CBX6 CELF2 OLFML2B PARP14 FHL3 SLFN5 DIO2 APOL6 RAC2 FCGRT C1QB PACS1 APP RABAC1 IL1R1 NFKB2 GSN FGFR1 STX7 VAMP5 MMP14 DPT FBLN1 TGFBI CDC25B PHLDB1 COL4A1 CARD8 CFB CD47 GBP2 CDC42EP5 C1QC TBC1D2B CHSY1 RFX5 KMT2E FKBP9 LTF COL18A1 RASSF4 MYL9 GNAQ CTSC DAB2 EMP1 LAMB2 TBCB HEXA TXNDC5 GGT5 ANKRD10 TLN1 STAT5A VASP MAN1A1 COL15A1 FGL2 ZBTB20 FTH1 OSMR BRI3 BACE2 DNM1 CRTAP HLA-E ABCA8 IFI16 IL32 UNC93B1 SPARCL1 OLFM1 CSF2RB PEA15 ADAM9 CCDC71L CCL21 SNED1 MT1E CYP7B1 EPAS1 RGS19 HTRA1 LTBP4 CCDC88A GASK1B CLIC4 PHYKPL GNAI2 MMP2 PSMB8 C3 TCF4 ADCY7 RNF146 TNFAIP2 PRELP KCTD12 SYNPO PLEKHG5 LCP1 TAPBP STAT5B TNXB SDCBP ANXA6 FCER1G IFI30 CD63 RAB13 LMCD1 LGALS1 PSMB9 TRIB2 MXRA7 VPS13C ITGB1BP1 TIMP1 PDGFRB ANK2 LAMC1 CD248 GRAMD1A NAGA WDR6 RBPJ LIMS2 PTK2 SBNO2 HSPG2 VCAN GPCPD1 CTSZ IKBKB ARHGAP17 SPARC CCL14 THY1 NRP1 FABP4 HLA-F TAGLN2 ZNFX1 LBH ZNF358 CORO1A SYNE3 CDH5 CAV1 CPE SPECC1 FXYD6 CLEC2B OAZ2 TMEM176B BACC1 CD34 COTL1 CTSS FOS RGMA PLEC FAR1 IL33 SORBS3 CMTM3 GYPC EMILIN1 PROS1 MAF AIDA AKR1C2 PI16 CSF1R COL5A2 NCOR2 PLBD2 CYBA PRMT2 SH3BGRL ANGPTL2 LILRB5 PSAP SIK3 AHNAK NDST2 PPP1R9B ZCCHC24 THBS2 CFD ITGB2 ZFP36 FBLN5 IDS AQP1 OPTN SLC75A1 CAP1 SLC25A28 DPYSL2 GNA13 FOXN3 EHD2 IGFBP4 EID1 SAMHD1 A4GALT MYO5A FGF7 PRRX1 CCN5 CIITA CALHM2 TGFBR2 IL6ST COL12A1 AKT3 FOLR2 G0S2 TGFB1 MBNL1 FLOT1 RNF145 ECM1 CPA3 FERMT2 MAP1B CYBC1 CCDC80 TACC1 FSTL1 COL6A2 ACKR1 PXN MGP TAP1 BCL3 WIPF1 ECE1 PTPRC NABP1 TNS1 PLAAT4 LSP1 SMCHD1 IRF9 ARPC1B LASP1 TIMP2 DEPP1 PAM AEBP1 PHF19 PIK3IP1 TRIM65 RCN3 SOCS3 RARA LMNA ACTA2 NFKBIA ZYX FXYD5 CYBRD1 A2M ARHGEF10 DLC1 SLIT3 ARHGEF1 AXL NTRK2 ETS1 RRAS EMILIN2 TRIP10

Column: mmc2.xlsx-B-Unnamed_0; mmc2.xlsx-B-ID
Genes (494): MSRB2 HYKK ALDH2 G6PC3 NDUFA9 DLD NNT TMT1B RIDA NR1H3 HSP90AA1 SLC35G1 OAT IDH3B CANX GSTK1 DIPK2A CTDSPL ID1 NOMO1 HRAS NCLN RTRAF IRAK1 FLAD1 PLPP1 MIMS2 PAQR3 PRMT7 LSM4 RBM19 MALSU1 LARP4 TXLNA PARK7 THBS1 TRAF4 CARS2 ACP1 CHCHD10 CISH FLNB PAM16 ANP32B NDUFA3 RNF24 IRX3 DNAJA3 D2HGDH NDUFA10 CBR4 AIFM1 CD151 SLC25A17 PSPH ANAPC13 OPLAH EPB41 TIMM10 GABRA4 DDX49 KRT14 WDR83OS KDM1A CREBL2 ATP5PF ASPH TMEM138 MAPK8IP2 TMEM120A HOOK2 ACSF2 TESK1 CD200 TRPS1 LARGE2 RPUSD4 TPRKB ENTPD1 AKR1C1 NDUFB9 SMDT1 MGST3 REEP5 TMEM254 UQCRC2 PRDX3 HGD PMPCB DDAH1 RHOT1 CYC1 SSBP1 ECSIT NDUFV2 CYP27A1 GRSF1 SPART MYLIP USP33 PNPLA8 CCDC47 LYPLAL1 SLC33A2 RPN2 TOMM40 MARCKSL1 GET3 ADD3 EIF4EBP3 TXN2 SCAMP4 BTD PTPRQ NOC2L FDX1 VAV3 NEDD9 SDHB SLC44A3 TIMM9 COX4I1 RAB15 SKIC3 NDUFAF3 TCAF1 PSMA2 SNX3 CHADL DFFA ECHDC3 SLC5A6 LETMD1 NDUFAF8 ATP5MF FXR1 PPP1R37 WFDC2 TMEM220 COX5A CIMIP2B PDHB TOMM6 ISOC2 EEF1E1 SEC62 RHBDD3 EEF1B2 UQCRC1 DDB1 EPHX1 B4GALT5 LRPAP1 RNF14 FNDC3A TFAP2C PEX3 LAMB1 ECHS1 NDUFB11 NRG2 TENM4 COMT NOTCH4 NAA38 NDUFS3 ELP2 ANAPC16 DNAJA1 SYMPK ALG5 ADI1 PRDX6 SKIC8 OSGIN2 AKAP1 TRAP1 PGM1 ETV4 ERGIC3 RACK1 SHC1 ARHGAP23 LMAN1 NOP16 CHPT1 CLUH SURF1 EIF3L TMEM63C APTX PFDN5 ZDHHC2 PCYOX1 VWA8 TBC1D24 SCARB1 MLEC CRLS1 RILP TOMM7 ATP5MC2 LHPP VDAC2 DNPH1 ITM2A MOSPD2 NNAT DDR1 FH MOCOS SLC26A3 TUFM BUD23 COASY ADGRA3 TATDN3 PMFBP1 NPL IVD LTBP2 NDUFA2 ATP5F1B ALCAM NDUFB5 SNRNP25 OSBPL8 TRAPPC4 AZI2 MCAT APRT MRAP CTBS POLR3H CAPNS1 ABRACL CUTA HECTD3 CASKIN2 ETFB CSRP2 KLHDC2 EGFR SLC1A5 KYAT3 SPCS1 EIF2S3 DRAM2 CCNI ATP5MC3 HSPE1 OXA1L COX5B SLC26A2 CLCC1 TRIAP1 ABHD6 MTCH2 SECISBP2L FZD4 MTARC1 KCNJ15 CLCA2 PNKD ALDH1L1 NDUFAB1 APEH PEPD ACACB TRIM55 GRPEL1 EMILIN3 ATL3 ZBTB16 NAA50 NUDCD2 MNAT1 ALDH1A1 GRINA ERP29 CCNG1 POLDIP2 ATP5ME MAOA CYSTM1 HSPD1 TF PQBP1 HADHB TTC3 RREB1 NDUFS5 DDT PHB2 EIF3M PC TMEM9 PAQR5 NXPH4 GUK1 CD46 GCDH ENTPD2 ZNF354A NCAPD3 PHYH ASS1 BCL6 CDC42EP4 EIF2A ARK2C CD82 ERLIN2 EIF4B SLC7A5 GRHL2 NIT2 CISD3 FN3KRP COQ9 LTAP1 PHLDA3 ATPAF1 LONP1 SAA1 DEAF1 EIF3H PDE6A PIGC CEBPZOS NINJ1 MTOR MBNL2 FBXO9 MANBAL JTB RSL1D1 RBFOX2 PKP2 SLC26A6 PHB1 ADHFE1 TOMM70 SLC25A3 NDUFB10 PEMT TBC1D4 PEX16 TIMM50 GTF3A SORBS2 PPA2 ANO6 PILRB LOXL1 IGBP1 DBT SCAP CNTFR SELENOH NUPR1 DUS1L ARPIN EIF3I SETD3 GSS PARVB EIF3E ACSL5 MICOS10 IARS2 ITGA7 TMEM135 AR MOCS2 COPS5 SMARCD2 THOP1 LDAF1 UBE2V1 AHCYL1 CHCHD1 ANKS1B WDR3 ATRAID HSDL2 UBE2QL1 NDUFS2 SH3YL1 AKR1C3 NDUFV1 AFG3L2 RCL1 SLIRP GFM2 HSD17B10 RAB4A JAGN1 KLF15 ATP5PB RTN4RL1 CISD1 LYST ZNF189 FMC1 ST13 SDHA MERTK RETREG2 ISCU TMX2 STT3B TCP1 MYEOV MICOS13 PLA2G12A SUCLG1 GADD45G COX14 MCCC2 NIPSNAP2 ALKBH7 CNDP2 NSUN2 ENGASE CCL17 ERAL1 UQCC5 SF3B5 OSBP SPR HSPA9 ALG3 NDUFS8 EIF2B3 FARSA NDUFAF2 PCDH7 TIMM13 PCK2 USP3 ERMP1 ECI2 SUMF2 MC5R FKBP1A CHID1 PBX1 EXTL3 PDHX NSA2 RNF114 EFNB2 DUSP23 HAO2 PODXL2 MDH1 SSR3 LARP1B GPAA1 EEF2 ADAM15 PYURF TSPAN3 EML2 MCAM JADE1 EIF3K SELENBP1 CAT TENT4A OTX1 IFNGR2 UQCRB FN3K IRX2 LGR4 TGFBR3 TRAPPC6A SAA2 KCTD1 CLN3 NDUFA7 HADHA COA1 COMTD1 CFAP68 TMED2 DNAJC15 UQCC3 GCLM UQCC2 EIF4E3 APMAP
